Source: Rummagene, which extracts columns of genes from supplementary tables. Genes are given as human symbols even where the study used another organism, and not in the table's order.

Genes (15): CYLD, JOSD1, UCHL1, USP12, USP13, USP14, USP15, USP2, USP30, USP33, USP35, USP7, USP8, USP9X, ZUP1
Column: JCB-123-1634.nxml--Unnamed_0
Caption: are more deubiquitinating enzymes that promote HCC with a potential role in mitophagy (Table **1**)  Role of different DUBs in liver disease and their contribution to mitophagyDUBUSP7USP8USP9XUSP14USP15USP30USP33USP35Ataxin‐3CYLDUCHL1USP2USP12USP13JOSD1

Paper: PMC9804494
